Gene lists read by software from the paper's tables and supplementary files (Rummagene). Names were converted to human gene symbols, whatever the organism studied; row order is not kept.

Genes (7): CD19, CD22, CD33, CD7, ERBB2, FOLH1, MUC1
Column: ijms-20-02839.nxml--CAR_Target
Caption: IL-15 improving in vivo persistence might help in patients with CD19+ lymphoma or leukemia (**Table 1**)  Main ongoing clinical trials involving alternative cell types as platforms for CAR engineering. CAR, Chimeric Antigen Receptor; PSMA, prostate specific membrane antigen; HER2, erb-b2 receptor tyrosine kinase 2; MUC, mucin; NK, natural killer; CIK, Cytokine Induced KillerGD2CD19CD22PSMANKG2D-ligandsCD19/CD22MesothelinCD33CD7HER2MUC1

Paper: PMC6600566
